Paper: PMC13531709
Source: Rummagene, which extracts columns of genes from supplementary tables. Genes are given as human symbols even where the study used another organism, and not in the table's order.

Column: HEM3-10-e70397-s002.pdf-156-CD4
Genes (17): CD22, CD19, TIGIT, BTLA, ENTPD1, LAMP1, PDCD1LG2, CCR7, KLRB1, FCGR3B, MME, CD8A, ICOS, NCAM1, NT5E, CD4, CXCR5
